Paper: PMC13651176
Source: Rummagene, which extracts columns of genes from supplementary tables. Genes are given as human symbols even where the study used another organism, and not in the table's order.

Column: 12951_2026_4685_MOESM1_ESM.pdf-6-Antibodies
Genes (14): PECAM1 PTPRC CD63 NT5E VEGFA PKM ARG1 CD34 GAPDH THY1 TSG101 CD81 FGF2 HK2
